Paper: PMC77394
Source: Rummagene, which extracts columns of genes from supplementary tables. Genes are given as human symbols even where the study used another organism, and not in the table's order.

Column: 1471-2105-3-7.nxml--gene
Caption: index for the same set. The genes in this set are shown in Tab. **3**  The ORFs in the set S(GATGAG) with their expression profilesKRR1SAS10NOP7SYF2HCA4EBP2DBP9PHO84NOP2GCD10PPM2MRD1PIS10.005-0.0891.83
Genes (10): CDIPT EBNA1BP2 KRR1 LCMT2 MBD5 NOP2 NSMCE3 PES1 SYF2 UTP3
